Source: Rummagene, which extracts columns of genes from supplementary tables. Genes are given as human symbols even where the study used another organism, and not in the table's order.

Genes (138): ALK, APOBEC2, AVL9, BAIAP3, BHLHE22, C12orf42, C14orf39, CACNG3, CACNG7, CADM2, CASD1, CBX2, CDH6, CFAP92, CLIC6, CLVS2, CNGA3, CNTN4, COL6A2, CTNND2, DAB1, DCHS2, DKK2, DLGAP2, DMRTA2, DNAH8, DPYSL4, DRGX, EBF2, ELMO1, ELOVL6, EPHA5, EPS8L1, ETV3L, FAM133A, FAT4, FBXW4, FOXD4, FOXH1, FOXI2, GABRA2, GABRG3, GALNT13, GALNT17, GALNTL6, GATA4, GBGT1, GDAP1L1, GFRA1, GINS1, GJD2, GREM1, GRIN3A, HOXD13, IRX1, KAZN, KCNA1, KCNA6, KCNH7, KCNIP4, KCNK4, KRT27, LHX8, LSAMP, MICAL1, MINDY1, MKNK1, MKX, MXRA5, MYLK3, NELL1, NKX2-1, NKX2-3, NKX2-6, NOP10, NPY2R, NRSN1, OLIG1, ONECUT3, OTX1, PARVA, PAX2, PCDH10, PCDH11X, PCDH17, PCDHB15, PDX1, PEBP4, PHOX2B, POU4F2, POU4F3, PPP2R3A, PSD, PTH2R, RAB43, RGS7BP, RSPO2, RUNDC3A, RYR3, SCGN, SEMA4G, SERTM1, SHF, SIX6, SLC32A1, SLC6A5, SLITRK1, SNAP91, SOX1, SOX11, SOX17, SSTR1, ST6GALNAC5, SUN1, TAFA5, TBX18, TBX3, TCHH, TFAP2B, THSD7A, TMEM252, TNIP3, TOMM40L, TTLL12, TUB, VWA5B1, WT1, ZFHX4, ZFYVE1, ZIC4, ZMAT4, ZNF154, ZNF578, ZNF676, ZNF69, ZNF808, ZSCAN1, ZSCAN5A
Column: 13148_2016_196_MOESM1_ESM.xlsx-Blad1-Unnamed_2

Genes (140): ALK, APOBEC2, AVL9, BAIAP3, BHLHE22, C12orf42, C14orf39, CACNG3, CACNG7, CADM2, CASD1, CBX2, CDH6, CFAP92, CLIC6, CLVS2, CNGA3, CNTN4, COL6A2, CTNND2, DAB1, DCHS2, DKK2, DLGAP2, DMRTA2, DNAH8, DPYSL4, DRGX, EBF2, ELMO1, ELOVL6, EPHA5, EPS8L1, ETV3L, FAM133A, FAT4, FBXW4, FOXD4, FOXH1, FOXI2, GABRA2, GABRG3, GALNT13, GALNT17, GALNTL6, GATA4, GBGT1, GDAP1L1, GFRA1, GINS1, GJD2, GREM1, GRIN2B, GRIN3A, HOXD13, IRX1, KAZN, KCNA1, KCNA6, KCNH7, KCNIP4, KCNK4, KRT27, LHX8, LSAMP, MICAL1, MINDY1, MKNK1, MKX, MXRA5, MYLK3, NELL1, NKX2-1, NKX2-3, NKX2-6, NOP10, NPY2R, NRSN1, OLIG1, ONECUT3, OTX1, PARVA, PAX2, PCDH10, PCDH11X, PCDH17, PCDHB15, PCDHGA11, PDX1, PEBP4, PHOX2B, POU4F2, POU4F3, PPP2R3A, PSD, PTH2R, RAB43, RGS7BP, RSPO2, RUNDC3A, RYR3, SCGN, SEMA4G, SERTM1, SHF, SIX6, SLC32A1, SLC6A5, SLITRK1, SNAP91, SOX1, SOX11, SOX17, SSTR1, ST6GALNAC5, SUN1, TAFA5, TBX18, TBX3, TCHH, TFAP2B, THSD7A, TNIP3, TOMM40L, TTLL12, TUB, VWA5B1, WT1, ZFHX4, ZFYVE1, ZIC4, ZMAT4, ZNF154, ZNF578, ZNF625, ZNF676, ZNF69, ZNF808, ZSCAN1, ZSCAN5A
Column: 13148_2016_196_MOESM1_ESM.xlsx-Blad1-Unnamed_3

Paper: PMC4784352
